Paper: PMC10349136
Source: Rummagene, which extracts columns of genes from supplementary tables. Genes are given as human symbols even where the study used another organism, and not in the table's order.

Column: 41467_2023_39986_MOESM1_ESM.pdf-2-AQP1
Caption: mesenchymal cells (PLC) transduced with a lentiviral vector encoding mcoET3, a myeloid-codon-optimized, bioengineered FVIII transgene**1**  Supplementary Information
Genes (17): ABCA3, AGER, AQP3, AQP4, AQP5, ATP1A1, CAV1, CDH1, CDH2, CFTR, CLDN1, CLDN18, CLDN3, CLDN4, CLDN7, SCNN1B, SFTPC

Column: 41467_2023_39986_MOESM1_ESM.pdf-2-ENSG00000240583
Caption: mesenchymal cells (PLC) transduced with a lentiviral vector encoding mcoET3, a myeloid-codon-optimized, bioengineered FVIII transgene**1**  Supplementary Information
Genes (18): ABCA3, AGER, AQP3, AQP4, AQP5, ATP1A1, CAV1, CDH1, CDH2, CFTR, CLDN1, CLDN18, CLDN3, CLDN4, CLDN7, LMAN2, SCNN1B, SFTPC

Column: 41467_2023_39986_MOESM1_ESM.pdf-4-GDF9
Caption: mesenchymal cells (PLC) transduced with a lentiviral vector encoding mcoET3, a myeloid-codon-optimized, bioengineered FVIII transgene**1**  Supplementary Information
Genes (9): BMP15, BTG4, MOS, NPM2, PAIP1, ZAR1, ZP1, ZP2, ZP3

Column: 41467_2023_39986_MOESM1_ESM.pdf-4-ENSG00000164404
Caption: mesenchymal cells (PLC) transduced with a lentiviral vector encoding mcoET3, a myeloid-codon-optimized, bioengineered FVIII transgene**1**  Supplementary Information
Genes (10): BMP15, BTG4, CENPU, MOS, NPM2, PAIP1, ZAR1, ZP1, ZP2, ZP3

Column: 41467_2023_39986_MOESM1_ESM.pdf-5-PRM1; 41467_2023_39986_MOESM1_ESM.pdf-5-ENSG00000175646
Caption: mesenchymal cells (PLC) transduced with a lentiviral vector encoding mcoET3, a myeloid-codon-optimized, bioengineered FVIII transgene**1**  Supplementary Information
Genes (7): CRISP2, DNAJC4, NUPR2, PRM2, SMCP, TNP2, TSSK6
